Paper: PMC10034322
Source: Rummagene, which extracts columns of genes from supplementary tables. Genes are given as human symbols even where the study used another organism, and not in the table's order.

Column: fnut-10-1116278.nxml--Genes
Caption: (NC). The primer sequences of genes were taken from Harvard Primer Bank (listed in **Table 1**)  The primer sequences for qRT-PCRBDNFDBHDRD2ELOVL2GAPDHGLUT-4HAP1HTR2AIL1BIL4IL6NestinPI3KSLC6A4SNCATGFB1TGFB2TSC1
Genes (16): BDNF DBH DRD2 ELOVL2 GAPDH HAP1 HTR2A IL1B IL4 IL6 SLC2A4 SLC6A4 SNCA TGFB1 TGFB2 TSC1
